Paper: PMC4492093
Gene lists read by software from the paper's tables and supplementary files (Rummagene). Names were converted to human gene symbols, whatever the organism studied; row order is not kept.

Column: 12864_2015_Article_1656.nxml--Hypermethylation_and_Hypomethylation_in_Atherosusceptible_Endothelium
Caption: Additional file 2: Table S**1**  DMR-associated genes linked to cardiovascular diseaseHypermethylationGene SymbolAGTASIC1BGLAPCA3CCM2COL28A1DICER1EGLN3ERN1HAND2HOXA4HOXA5#ISL1ITGA5LCP2mir-10aMMP9PITX2SGCBSLC25A4SOD2SOX9TBX20VSNL1HypomethylationADRA2AALSAPLNBMP7CACNA1ECHRNA2EPHX2EPOFOXO1GNASHOPXHOXA3HTR1BIGF1RIL4IL8IMPDH1ITGA2BKLF4LIFLIMK1LIMS1LTB4Rmir-199a-1mir-214MMP11NAALADL2NGFRPDZD2PLEKHB1PPARDRETNRORCSERPINA5THBS2TNS3TTR
Genes (57): RORC, LTB4R, ITGA5, HTR1B, PDZD2, IL4, APLN, HOXA4, CA3, IMPDH1, CHRNA2, NAALADL2, HOPX, COL28A1, CXCL8, SERPINA5, ASIC1, BGLAP, TBX20, RETN, THBS2, ISL1, TNS3, ERN1, SOX9, PITX2, TTR, CCM2, NGFR, LCP2, GNAS, EPHX2, EPO, AGT, HOXA3, IGF1R, SOD2, PLEKHB1, ADRA2A, LIF, ITGA2B, BMP7, CACNA1E, FOXO1, PPARD, HAND2, LIMS1, MMP11, SLC25A4, SGCB, KLF4, HOXA5, EGLN3, VSNL1, DICER1, MMP9, LIMK1
